Paper: PMC11046456
Gene lists read by software from the paper's tables and supplementary files (Rummagene). Names were converted to human gene symbols, whatever the organism studied; row order is not kept.

Column: oc3c01544_si_001.pdf-0-S5
Genes (17): FAU RPS18 RPS26 RPS28 RPS20 RPS13 RPS17 HTR1E RPS23 RPS21 RPS25 RPS16 RPS27 RPS24 RPS19 RPS15 RPS29
